Gene lists read by software from the paper's tables and supplementary files (Rummagene). Names were converted to human gene symbols, whatever the organism studied; row order is not kept.

Genes (38): ABL1, ASXL1, BCOR, BRAF, CBL, CBLB, CEBPA, CUX1, DNMT3A, EZH2, FLT3, GNAS, IDH1, IDH2, KMT2A, KRAS, MPL, MYC, NF1, NOTCH1, NPM1, NRAS, PHF6, PPM1D, RAD21, RUNX1, SETBP1, SF3B1, SH2B3, SMC3, SRSF2, STAG2, TET2, TP53, U2AF1, U2AF2, WT1, ZRSR2
Column: 41375_2022_Article_1669.nxml--Type_of_somatic_mutation
Caption: (HI-P), treatment was maintained for a total of up to one year duration (Fig. **1**)  Frequencies of somatic mutations at baselineNon HI-P(N = 45)VisitScreening≥2 mutationsno mutationsABL1ASXL1BCORBRAFCBLCBLBCEBPACUX1DNMT3AEZH2FLT3GNASIDH1IDH2KMT2AKRASMPLMYCNF1NPM1NOTCH1NRASPHF6PPM1DRAD21RUNX1SETBP1SF3B1SH2B3SMC3SRSF2STAG2TET2TP53U2AF1U2AF2WT1ZRSR2

Paper: PMC9522582
